Paper: PMC4764688
Gene lists read by software from the paper's tables and supplementary files (Rummagene). Names were converted to human gene symbols, whatever the organism studied; row order is not kept.

Column: fphar-07-00033.nxml--Gene
Genes (74): CRTAP, FDPS, NCAM1, CTSD, CSPG4, ABCC9, S100G, S100A6, DES, KLF6, LOXL2, TGFB1, NT5E, TGFA, CYGB, SPP1, GFAP, NGFR, PLA2R1, B4GALT7, PCDH7, NES, BAG3, ADAMTSL2, SERPINE1, NTRK3, MMP2, CNN1, GKN2, MYOCD, COLEC11, CD276, CAPN6, MYH11, COL3A1, TGFB3, SPARC, CSRP2, TAGLN, TIMP1, S100A11, COL1A1, CAPZA1, RBP1, COL1A2, C1S, CLEC3B, NTRK2, NTF3, ANGPTL2, TMOD2, CALD1, LGALS1, ACTA2, CD47, COMT, ACTG1, VIM, SLC2A13, COCH, SYP, DCN, BGN, P4HA2, BAG2, ANGPTL6, DPT, PDGFRA, SMOC2, BDNF, FBLN5, NGF, PDGFRB, ENO2
